Paper: PMC5414334
Source: Rummagene, which extracts columns of genes from supplementary tables. Genes are given as human symbols even where the study used another organism, and not in the table's order.

Column: 13071_2017_2156_MOESM4_ESM.docx-0-Country; 13071_2017_2156_MOESM3_ESM.docx-0-Origin
Caption: moderate to high values. Southern Mexican parasites had F ST values from 0.1267 to 0.**4**  F ST values between P. vivax populations of different geographic origin. (DOCX 23 kb)
Genes (5): DKK1, INSR, PPP1R14B, SLK, TCHH
